Paper: PMC11076379
Source: Rummagene, which extracts columns of genes from supplementary tables. Genes are given as human symbols even where the study used another organism, and not in the table's order.

Column: 10048_2024_Article_750.nxml-Table_2-Symbol
Genes (13): CACNA1H DYDC1 ENO2 F3 HELB HOXB5 HOXB6 KHDRBS3 MKRN3 RIC3 RNF157 SPECC1 SYBU

Column: 10048_2024_Article_750.nxml-Table_3-Gene
Genes (16): ADORA2B CACNA1E CAMK1D CAMK1G CAMK2A CHRM2 GRIN2B ITPKB MCOLN2 MYLK NFATC3 PDGFD PHKB PPP3CC RYR2 VDAC1

Column: 10048_2024_750_MOESM3_ESM.xlsx-OWbCs1vr8rTO7F1g-Unnamed_5
Genes (480): AAK1 ABCC3 ABCC8 ABI2 ABO ABTB3 ACSL3 ACTN1 ACTR3 ACYP1 ADAMTS10 ADAMTS17 ADAMTS20 ADAP2 ADCY5 ADGRB1 ADORA2B AGPAT3 AGXT2 AIG1 AKR1C1 ALX1 ANKRD55 ANKS1B ANO1 ANO6 ARHGAP24 ARHGAP31 ARID4B ASIP ASTN2 ATE1 ATG2A ATP10B ATP11C ATP6V1E2 ATP9A ATXN7L1 B3GNT2 BANK1 BCAR3 BICD1 BNIP3 BPIFB1 BRAF C1QTNF4 C3 CAB39L CACNA1E CADPS2 CAMK1D CAMK1G CAMK2A CAMSAP2 CAPN1 CAPN5 CAPN9 CARD14 CC2D1B CCDC87 CCDC91 CCM2 CCR7 CD248 CDC14B CDC50A CDH13 CDH2 CDK3 CDKL4 CEP112 CEP170 CEP350 CFAP45 CFAP77 CFDP1 CHCHD7 CHRM2 CHST10 CIB4 CLCA2 CLCC1 CLCN4 CLEC16A CLK2 CLN8 CNKSR3 CNTNAP4 COG5 COL14A1 COL22A1 COL6A3 CORIN CPA6 CPB2 CPNE4 CPNE8 CPVL CRADD CRB1 CREB3L2 CSGALNACT1 CSNK1G3 CTDSPL CTNNA2 CTRB2 DAB1 DAPK2 DAXX DCDC2C DCHS2 DDIAS DGKB DGKG DLG2 DLGAP2 DNAJC13 DOC2B DPP3 DPP6 DPY19L1 DPY19L3 DSCAM DST DUSP14 DYM DYNC1I1 DZIP1 ECHDC3 EDA EHBP1 EIF2AK4 EIF2B2 EIF2S2 ENOX1 EPHA4 ESRRG ETNK1 EVI5 EVPL EXD2 EXOC4 EXOG F13A1 FAM13A FAM186A FARSB FBN2 FBXL20 FER1L6 FGF13 FGGY FLI1 FOXP4 FRMD3 FRMD4A FRMPD4 FRYL FSHR GALNT17 GALNT18 GALNT2 GALNT9 GARIN3 GATB GFOD2 GGTA1 GLIPR1L2 GLP1R GLT8D2 GNAI3 GNPDA1 GPATCH2 GPC3 GPC6 GPM6A GRHL2 GRIK3 GRIN2B GRIP1 GSC GTF3C6 GTPBP10 HCN3 HDAC8 HIKESHI HIPK2 HPCAL1 HS2ST1 HUNK HYKK IDNK IGFBP6 IGSF9 IL16 IL17B IL17RD IL1RAPL1 IL1RAPL2 IP6K3 IQGAP2 ITGA11 ITIH2 ITK ITPK1 ITPKB JUP KATNB1 KCNIP1 KCNIP3 KCNN3 KCNQ3 KCP KIAA0040 KIAA1549L KIF26B KIN KLF13 KPNA3 KRT23 KSR2 KTN1 LAMA1 LARP4 LBR LITAF LMO1 LMTK2 LPCAT3 LRCH1 LRIG2 LRP11 LRP1B LRP8 LRRC4C LRRIQ1 LURAP1 LUZP1 M6PR MAD1L1 MAFF MALRD1 MAML2 MAN1A2 MAP7D3 MARCHF3 MARCHF7 MCC MCOLN2 MDFIC METTL8 MIA3 MLC1 MOGAT1 MORC4 MPRIP MRGPRG MRTFA MTF1 MYH10 MYLK MYO10 MYO1H MYO9A MYOM3 MYPOP NARS2 NAT10 NAV1 NAV2 NCALD NCK2 NCMAP NDC1 NFATC3 NHS NHSL1 NHSL3 NKAIN4 NOL4L NR1H4 NRCAM NRG2 NRIP1 NSD2 NTM NUAK1 OCRL ODF2L OGT OLFM2 OPHN1 OSBP OTC OTOP1 OXCT1 OXR1 P4HA2 PADI1 PAH PALLD PATJ PCDH11X PCLO PCP4 PCYOX1L PDE7B PDGFD PDLIM4 PELI2 PGBD2 PHACTR1 PHACTR2 PHC1 PHKB PIEZO2 PIK3C3 PIK3R4 PITPNC1 PLA2G7 PLAG1 PLCL2 PLD5 PLXNA4 PMVK PNMA2 POFUT2 PPP2R2B PPP3CC PRCP PRDM11 PREPL PRKN PRPF8 PSD3 PTPN14 PTPN3 PTPRE PTPRG PTPRM PTPRN2 PTPRT QDPR RAB38 RABGAP1L RAC2 RACGAP1 RAMP1 RANBP9 RAPGEF3 RARB RASGEF1B REV1 RFLNB RFX2 RHBDD1 RHOA RIMS2 RMND5A RNF152 RNF2 RORA RPGR RPS19BP1 RPS6KA2 RTL4 RTP5 RUBCNL RYR2 SAMD12 SCNN1B SDK1 SEC24C SENP3 SERINC5 SHB SLC12A2 SLC17A8 SLC1A2 SLC25A13 SLC25A29 SLC27A6 SLC30A5 SLC35F3 SLC39A12 SLC3A2 SLC4A1AP SLC4A3 SLC4A5 SLC7A1 SLCO3A1 SLCO5A1 SLIT1 SMAD6 SMARCD3 SMC1A SOBP SP4 SPAG16 SPATA17 SPATA3 SPEG SPOCK1 SPTLC3 SQLE SRPX STAM2 STAU1 STK26 STK32B STON2 STPG2 STX4 SUGP2 SUSD4 SWT1 SYBU SYNE1 SYNE2 SYNE3 SYNRG TAF3 TAFA2 TAFA3 TANC2 TAOK3 TASP1 TBC1D5 TBCA TCAIM TCERG1L TCF3 TEN1 TENM2 TENT5C TGFBR3 TGM3 THRB TIAM1 TMEM132D TMEM196 TMEM225B TMEM45A TMEM51 TNFSF12 TNFSF13 TNS3 TOR1B TP53RK TRABD2B TRAPPC9 TRPA1 TRPC3 TRPM8 TSHR TSPAN19 TTLL6 TTLL8 TUBGCP5 UBE2I UBQLN1 ULK4 UNC13C UPK3A UQCRB UTRN UVRAG VDAC1 WASHC5 WDR44 WDR88 XKR6 ZBTB22 ZBTB35 ZFYVE9 ZMYND8 ZNF133 ZNF423 ZNF704 ZSWIM7
